Source: Rummagene, which extracts columns of genes from supplementary tables. Genes are given as human symbols even where the study used another organism, and not in the table's order.

Genes (19): ATRX BCORL1 CBLC CDKN2B CSF1R DNMT3A ETV6 GATA1 HRAS JAK2 KRAS MYD88 NPM1 PIK3CA RAD50 SETBP1 SMC3 STAT3 U2AF1
Column: 41586_2024_8128_MOESM1_ESM.pdf-9-ABL1

Genes (19): BAP1 BRAF CDKN2C CSF3R DNMT3B EZH2 GATA2 IDH1 JAK3 MAGEC3 NF1 NRAS NSD2 PPM1D RAD51 SETD2 SPRED2 STAT5A VMA22
Column: 41586_2024_8128_MOESM1_ESM.pdf-9-ALK

Genes (19): ABRAXAS1 BAX BRCC3 CCL22 CEBPA CTCF DUSP22 GNAS IDH2 KDM5C MGA NF2 PAX5 PTEN RB1 SF3B1 SRCAP SUZ12 WT1
Column: 41586_2024_8128_MOESM1_ESM.pdf-9-ARID1A

Genes (19): BCL10 CALR CDK4 CHEK2 CTNNB1 EED FBXW7 GNB1 IGLL5 KDM6A MPL NFE2L2 PDGFRA PTPN11 RHOA SH2B3 SRSF1 TERT YLPM1
Column: 41586_2024_8128_MOESM1_ESM.pdf-9-ARID2

Genes (19): BCL2 CBL CDKN1B CREBBP CUX1 EGFR FGFR2 H3-3A IKZF1 KIT MTA2 NOTCH1 PHF6 RAC1 RRAS SIK3 SRSF2 TET2 ZBTB33
Column: 41586_2024_8128_MOESM1_ESM.pdf-9-ASXL1

Genes (19): BCOR CBLB CDKN2A CRLF2 DICER1 EP300 FLT3 H3-3B IRF4 KMT2A MYC NOTCH2 PHIP RAD21 RUNX1 SMC1A STAG2 TP53 ZNF234
Column: 41586_2024_8128_MOESM1_ESM.pdf-9-ASXL2

Genes (35): ABL1 ARID1A ASXL1 ASXL2 BCOR CALR CBLB CREBBP CTCF CUX1 DICER1 DNMT3A EP300 FLT3 IDH2 IGLL5 IKZF1 JAK3 KMT2A MAGEC3 NF1 NOTCH1 NOTCH2 PHIP PPM1D SF3B1 SIK3 SMC1A SMC3 SRCAP TET2 TP53 WT1 ZBTB33 ZNF318
Column: 41586_2024_8128_MOESM1_ESM.pdf-10-Gene

Genes (34): ASXL1 BCOR BRAF CBL CCL22 CDK4 CDKN1B CDKN2C CEBPA CREBBP CSF3R CTCF DNMT3A EP300 FGFR2 GNAS IRF4 MAGEC3 MGA MTA2 NF1 NOTCH2 PAX5 PDGFRA PHF6 SETD2 SH2B3 SRCAP STAG2 STAT5A TERT TET2 ZBTB33 ZRSR2
Column: 41586_2024_8128_MOESM1_ESM.pdf-11-DNMT3A

Genes (31): ALK ARID1A ARID2 ASXL2 BCOR BRCC3 CBLB CHEK2 CREBBP CTNNB1 DICER1 DNMT3A DNMT3B EP300 FBXW7 IRF4 KMT2A MGA NF1 NF2 NOTCH1 NOTCH2 PPM1D RUNX1 SETD2 SPRED2 SRCAP STAT3 TET2 TP53 ZNF234
Column: 41586_2024_8128_MOESM1_ESM.pdf-12-NF1

Genes (22): ASXL2 ATRX BCOR CBL CHEK2 CSF1R CSF3R DNMT3A EED EZH2 GNAS NF1 NSD2 PAX5 RAD50 RB1 SMC1A SPRED2 SRCAP TET2 TP53 ZNF318
Column: 41586_2024_8128_MOESM1_ESM.pdf-13-TET2

Paper: PMC11602715
